Gene lists read by software from the paper's tables and supplementary files (Rummagene). Names were converted to human gene symbols, whatever the organism studied; row order is not kept.

Genes (13): FGL1, GAPDH, HDAC1, HDAC11, HDAC2, HDAC3, HLA-A, HLA-B, HLA-DPA1, HLA-DPB1, HLA-F, JAK1, STAT3
Column: jitc-12-10-s001.docx-0-Supplemental_Table_1_qPCR_primers

Paper: PMC11474878
